Paper: PMC5366164
Gene lists read by software from the paper's tables and supplementary files (Rummagene). Names were converted to human gene symbols, whatever the organism studied; row order is not kept.

Column: 12881_2017_396_MOESM1_ESM.docx-0-Gene
Caption: After the filtering process, we found that variants in MYO7A, GJB2, MITF, DIAPH**1**  Potential deafness causing variants found by NGS. (DOCX 14 kb)
Genes (9): DIAPH1 GJB2 KCNQ4 MITF MYO15A MYO7A PDZD7 TRIOBP WFS1
